Paper: PMC11737192
Source: Rummagene, which extracts columns of genes from supplementary tables. Genes are given as human symbols even where the study used another organism, and not in the table's order.

Column: 40478_2024_1900_MOESM1_ESM.xlsx-FullMutationList-Unnamed_4
Genes (120): RUNX1, MAGI2, RSF1, SYNE1, MLH1, PRKDC, TUSC3, RASA1, ZNF709, ATP7B, DICER1, SUZ12, FCGR2A, SEC23B, CDH1, HSD11B2, PIK3CG, EPHB1, DDB2, UBB, TET2, IKZF1, KLHL6, ETS1, MTOR, DAXX, SPEN, KDM5C, DOT1L, ERCC2, CASP8, HK1, GATA4, JAK3, MDM2, ARID1A, ABCC3, PIK3R1, CDK4, AMER1, GNAS, NOTCH1, CTNNB1, TMPRSS2, PIK3R2, ARID5B, CTCF, KAT6A, FRS2, PRKAR1A, SLC26A3, XRCC1, FGF23, GRIN2A, CUX1, ECT2L, GALNT12, MSH2, BCORL1, FLT4, RET, SEMA3C, CDKN2A, NF1, NTRK3, RPL5, SLX4, GREM1, FAT1, BRCA2, HRAS, MUTYH, ATM, ABCB1, TRIM69, NCOR2, CSF3R, MN1, SETD2, NSD1, ASXL1, POLQ, MED12, SMARCA4, CARD11, FNTB, PTPRD, ENG, VEGFA, FBXO11, ATR, APOB, TAP2, TERT, NOTCH2, MAP3K7, FOXL2, NCOR1, ING1, CREBBP, PRKN, SEC63, MYCN, SOCS1, SLIT2, CBLB, ARID2, FH, PTCH2, SETBP1, ARHGAP26, FOXO1, NTRK1, FGFR4, EGFR, IRS2, CDKN2B, CEBPA, NUP98, RANBP2
